Paper: PMC10767160
Source: Rummagene, which extracts columns of genes from supplementary tables. Genes are given as human symbols even where the study used another organism, and not in the table's order.

Column: mmc2.xlsx-Table_S3-Unnamed_6
Caption: Supplementary Figures
Genes (271): ABCD4, ACAD11, ACBD4, ACOT7, ADAM22, ADAMTS3, ADCY5, ADIPOR2, AIDA, AKT1, ANKRD27, ANO5, AP3B1, AP3D1, APC2, ARID1A, ARID1B, ARIH1, ASF1A, ASTN1, ATL2, ATM, ATP2B4, ATP6AP1, ATRNL1, BAZ2B, BBC3, BCDIN3D, BLTP1, BLTP2, BLTP3A, BRSK2, BRWD1, C5orf15, C6orf89, CACNA1C, CACNA1I, CAMTA1, CASKIN2, CAST, CCAR1, CCT2, CCT4, CD151, CDC7, CHCHD2, CHD1, CHD1L, CHD6, CHD7, CHD8, CLTC, CORO1B, CPEB4, CRB2, CREBBP, CRELD1, CSE1L, CSGALNACT2, CTNND1, CUL1, CUL4B, CUL7, CUTC, DAXX, DCK, DDX3X, DEGS1, DGKH, DLG4, DNAJB6, DNAJC13, DOHH, DPH1, EEF2K, EHMT1, EML3, EP300, EPB41L3, EPHA4, FAM91A1, FASN, FGFR1, FH, FHOD1, FLOT2, FNBP4, FOXP1, FRYL, FSTL5, FXR2, GBA2, GFPT2, GFUS, GGA2, GIT1, GNAI3, GRIK2, GRIK3, HIGD2A, HIPK3, HSD17B10, HSP90AB1, HUWE1, HYOU1, IFT172, IFT38, IMMP2L, INPP5E, ITGA3, ITPR3, KAT6B, KCNQ2, KCNT1, KDM4B, KDM5B, KIF26B, L3MBTL1, LAMA2, LGALS8, LMF2, LRP1, MAP3K12, MAP3K14, MAP3K4, MAPKBP1, MCF2L, MECP2, MED12, MED13L, MEF2C, METAP2, MFN1, MGAT4B, MICAL2, MLXIP, MSRB3, MYO1C, NAA15, NDUFS6, NEK1, NFX1, NIPAL3, NOC4L, NOP58, NOTCH1, NOTCH2, NPTN, NRG3, NRIP3, NUP153, OGFOD1, OSBPL1A, OXR1, PAN2, PATL1, PDHA1, PDK2, PHF5A, PHKB, PHRF1, PISD, PITPNM2, PITPNM3, PLXND1, POGK, POLD1, POLG, POLR3A, PPFIA3, PPP1R2, PPP4R2, PREX1, PRPF40B, PRPF6, PTPN12, PTPRB, PTPRK, PTPRS, QRICH1, RAB5C, RBX1, RFTN1, RHOT2, RIOK3, RNF126, RPS6KA1, RPUSD3, RPUSD4, RRP1, RTKN, SAMHD1, SART1, SATB2, SCAMP4, SCN2A, SCN8A, SCRN2, SDK1, SEMA6B, SENP6, SETD5, SGSM3, SHANK3, SHPRH, SIK3, SLC20A1, SLC35D1, SLC35E1, SLC9A1, SLC9A5, SLC9A8, SMARCA2, SMARCB1, SMC1A, SNTA1, SNX14, SP2, SRGN, SSH3, STAB1, STMN2, STRAP, SV2A, SYNGAP1, SYT6, TBC1D10A, TBL1XR1, TCEA1, TCF12, TCF4, TFIP11, THOC2, TKT, TLK2, TM9SF1, TMEM209, TMEM59L, TMTC2, TNRC6C, TPD52, TRIM8, TRIP12, TRMT11, TRMT1L, TRPC1, TRPM7, TSPAN4, UBA5, UBE2O, UBR5, UROD, USP48, USP7, UTP20, VEGFA, VPS11, VTI1A, WASL, WDR19, WDR35, WDR45, XRN2, XYLT1, YES1, YME1L1, YPEL4, ZBTB49, ZC3H7B, ZMYM5, ZZEF1

Column: mmc2.xlsx-Table_S4-Unnamed_9
Caption: Supplementary Figures
Genes (270): ABCD4, ACAD11, ACBD4, ACOT7, ADAM22, ADAMTS3, ADCY5, ADIPOR2, AIDA, AKT1, ANKHD1, ANKHD1-EIF4EBP3, ANKRD27, ANO5, AP3B1, AP3D1, APC2, ARID1A, ARID1B, ARIH1, ASF1A, ASTN1, ATL2, ATM, ATP2B4, ATP6AP1, ATRNL1, BAZ2B, BBC3, BCDIN3D, BLTP1, BLTP2, BLTP3A, BRSK2, BRWD1, C5orf15, C6orf89, CACNA1C, CACNA1I, CAMTA1, CASKIN2, CAST, CCAR1, CCT2, CCT4, CD151, CDC7, CHCHD2, CHD1, CHD1L, CHD6, CHD7, CHD8, CLTC, CORO1B, CPEB4, CRB2, CREBBP, CRELD1, CSE1L, CSGALNACT2, CTNND1, CUL1, CUL4B, CUL7, CUTC, DAXX, DCK, DDX3X, DEGS1, DGKH, DLG4, DNAJB6, DNAJC13, DOHH, DPH1, EEF2K, EHMT1, EML3, EP300, EPB41L3, EPHA4, FAM91A1, FASN, FGFR1, FH, FHOD1, FLOT2, FNBP4, FOXP1, FRYL, FSTL5, FXR2, GBA2, GFPT2, GFUS, GGA2, GIT1, GNAI3, GRIK2, GRIK3, HIGD2A, HIPK3, HSD17B10, HSP90AB1, HUWE1, HYOU1, IFT172, IFT38, INPP5E, ITGA3, ITPR3, KAT6B, KCNQ2, KCNT1, KDM4B, KDM5B, KIF26B, L3MBTL1, LAMA2, LGALS8, LMF2, LRP1, MAP3K12, MAP3K14, MAP3K4, MAPKBP1, MCF2L, MECP2, MED12, MED13L, MEF2C, METAP2, MFN1, MGAT4B, MICAL2, MLXIP, MSRB3, MYO1C, NAA15, NEK1, NFX1, NIPAL3, NOC4L, NOP58, NOTCH1, NOTCH2, NPTN, NRIP3, NUP153, OGFOD1, OSBPL1A, OXR1, P2RY12, PAN2, PATL1, PDHA1, PDK2, PHF5A, PHKB, PHRF1, PISD, PITPNM2, PITPNM3, PLXND1, POGK, POLD1, POLG, POLR3A, PPFIA3, PPP1R2, PPP4R2, PREX1, PRPF40B, PRPF6, PTPN12, PTPRB, PTPRK, PTPRS, QRICH1, RAB5C, RBX1, RFTN1, RHOT2, RIOK3, RNF126, RPS6KA1, RPUSD3, RPUSD4, RRP1, RTKN, SAMHD1, SART1, SATB2, SCAMP4, SCN2A, SCN8A, SCRN2, SDK1, SEMA6B, SENP6, SETD5, SGSM3, SHANK3, SHPRH, SIK3, SLC20A1, SLC35D1, SLC35E1, SLC9A1, SLC9A5, SLC9A8, SMARCA2, SMARCB1, SMC1A, SNTA1, SNX14, SP2, SRGN, SSH3, STAB1, STMN2, STRAP, SV2A, SYNGAP1, SYT6, TBC1D10A, TBL1XR1, TCEA1, TCF12, TCF4, TFIP11, THOC2, TKT, TLK2, TM9SF1, TMEM209, TMTC2, TNRC6C, TPD52, TRIM8, TRIP12, TRMT11, TRMT1L, TRPC1, TRPM7, TSPAN4, UBA5, UBE2O, UBR5, UROD, USP48, USP7, UTP20, VEGFA, VPS11, VTI1A, WASL, WDR19, WDR35, WDR45, XRN2, XYLT1, YES1, YME1L1, YPEL4, ZBTB49, ZC3H7B, ZMYM5, ZZEF1

Column: mmc2.xlsx-Table_S6-Table_S6_Prioritized_candidate_gene_in_previous_studies
Caption: Supplementary Figures
Genes (823): ABCC9, ABI2, ABL1, ACHE, ACTB, ACTC1, ACTG1, ACTL6B, ACY1, ADA, ADAP1, ADCY3, ADCY5, ADNP, ADSL, AFF2, AFF3, AGAP2, AGO1, AGO2, AGO3, AGO4, AHDC1, AHI1, AKAP9, AKT3, ALDH1A3, ALDH5A1, ALG13, ALG6, AMER1, AMPD1, AMT, ANK2, ANK3, ANKRD11, ANKS1B, ANO3, ANP32A, ANXA1, AP1S2, AP2S1, APBB1, APH1A, AQP10, ARF1, ARHGAP15, ARHGAP35, ARHGEF9, ARID1A, ARID1B, ARID2, ARX, ASAP2, ASB14, ASH1L, ASPM, ASTN2, ASXL1, ASXL3, ATP10A, ATP1A1, ATP1A3, ATP1B1, ATP2B2, ATP6V0A1, ATP6V1A, ATP8A1, ATRX, AUTS2, AVPR1A, BAZ2B, BCKDK, BCL11A, BCL11B, BCOR, BCORL1, BHLHE40, BRAF, BRD7, BRPF1, BRSK2, BRWD3, BTAF1, BTF3, BTRC, C12orf57, C2orf42, C4orf46, CABP7, CACNA1A, CACNA1C, CACNA1D, CACNA1E, CACNA1G, CACNA1H, CACNA2D3, CACNB2, CAMK2A, CAMK2B, CAMK2G, CAMTA1, CAPN12, CAPN15, CAPRIN1, CASK, CASZ1, CBL, CC2D1A, CCNG1, CCNK, CCSER1, CCT4, CDC42BPB, CDH13, CDK13, CDK8, CDKL5, CELF4, CELSR3, CEP135, CEP290, CEP41, CERT1, CFAP45, CGNL1, CHAMP1, CHD1, CHD2, CHD3, CHD4, CHD7, CHD8, CHKB, CHMP1A, CHRNA7, CIB2, CIBAR2, CIC, CLASP1, CLCN4, CLDN5, CLTC, CMPK2, CNKSR2, CNOT3, CNR1, CNTN4, CNTN5, CNTN6, CNTNAP2, CNTNAP3, CNTNAP4, COG4, COL23A1, COL2A1, COL4A1, COL6A1, CORO1A, CPEB4, CPSF7, CREBBP, CREBL2, CSDE1, CSNK1E, CSNK2A1, CSNK2B, CTBP1, CTCF, CTNNA2, CTNNB1, CTNND2, CTR9, CTTNBP2, CUL3, CUL7, CUX1, CUX2, CYFIP1, CYP27A1, CYP27C1, CZIB, DAPP1, DCAF7, DCX, DDX23, DDX3X, DEAF1, DENR, DEPDC5, DHCR7, DHDDS, DHX30, DIP2A, DIP2C, DISC1, DLG2, DLG4, DLGAP1, DLL1, DLX3, DMD, DMPK, DNAH6, DNM1, DNM1L, DNMT3A, DOCK1, DOCK8, DOLK, DPF2, DPP10, DPYSL2, DSCAM, DSP, DVL3, DYNC1H1, DYNLT2, DYRK1A, EBF2, EBF3, EEF1A2, EFR3A, EFTUD2, EGLN2, EHMT1, EIF3G, EIF4A2, ELAVL3, ELF1, ELP4, EMSY, ENO1, ENO3, EP300, EP400, ERBB4, ERBIN, ERF, ERI1, ETFB, FAM133B, FANCE, FBN1, FBXO11, FBXW7, FEZ1, FGF12, FGFR2, FGFR3, FIGN, FLNA, FMR1, FOSL2, FOXG1, FOXP1, FOXP2, FRMPD4, FXYD5, G3BP1, GABBR2, GABRA1, GABRA3, GABRB2, GABRB3, GABRG2, GABRG3, GABRP, GALNT18, GALNT8, GATA3, GATA4, GATA6, GATAD2B, GATM, GFAP, GFOD2, GGNBP2, GIGYF1, GIGYF2, GLRA2, GNAI1, GNAO1, GNAS, GNB1, GNB2, GOLPH3, GPC4, GPHN, GRIA1, GRIA2, GRID1, GRIK1, GRIK2, GRIK5, GRIN1, GRIN2A, GRIN2B, GRIP1, H1-4, H2AC6, H2AZ2, H3-3A, H4C3, H4C5, HCFC1, HCN1, HDAC4, HDAC8, HDLBP, HECTD4, HECW2, HEPACAM, HERC2, HIVEP2, HIVEP3, HK1, HMGN1, HMGXB3, HNRNPD, HNRNPH2, HNRNPK, HNRNPU, HOXA1, HRAS, HUWE1, ICA1, IL1RAPL2, ILF2, INTS1, INTS6, IQSEC2, IRF2BPL, ITGB3, ITPR1, JARID2, KANSL1, KAT2B, KAT6A, KAT6B, KATNAL2, KCNA2, KCNB1, KCNC1, KCND3, KCNH1, KCNJ10, KCNJ6, KCNK3, KCNMA1, KCNQ2, KCNQ3, KCNQ5, KCNS3, KCNT1, KDM3B, KDM4C, KDM5B, KDM5C, KDM6A, KDM6B, KIAA0232, KIAA1586, KIDINS220, KIF11, KIF14, KIF1A, KIF5C, KIRREL3, KLF7, KMT2A, KMT2B, KMT2C, KMT2D, KMT2E, KMT5B, KPTN, KRAS, LAMA2, LAMB1, LARP4B, LARP7, LDB1, LEO1, LMO2, LMTK3, LMX1B, LNPK, LRATD1, LRP1, LRRC4C, LZTR1, MACROD2, MAGEL2, MAP1A, MAP2K1, MAP3K7, MAP4K4, MAPK3, MARK2, MAST1, MBD5, MBOAT7, MEA1, MECOM, MECP2, MED12, MED12L, MED13, MED13L, MEF2C, MEIS2, MET, METTL26, MFN2, MFRP, MFSD12, MIB1, MKX, MLANA, MMGT1, MN1, MORC2, MPPED2, MSI1, MSL2, MSL3, MTF2, MTOR, MYCN, MYH10, MYH6, MYO1E, MYO5A, MYO9B, MYRF, MYT1L, NAA10, NAA15, NACC1, NALCN, NAV2, NAXE, NBEA, NCKAP1, NCOA1, NCOR1, NEXMIF, NF1, NFE2L2, NFE2L3, NFIA, NFIB, NFIX, NINL, NIPBL, NLGN1, NLGN2, NLGN3, NLGN4X, NONO, NOTCH1, NR2F1, NR3C2, NR4A2, NR6A1, NRXN1, NRXN2, NRXN3, NSD1, NSD2, NTM, NTNG1, NTNG2, NTRK2, NUAK1, NUDCD2, NUDT17, NUDT4, NUP155, OCRL, ODC1, OGT, OPHN1, OR52M1, OTUD7A, OTX2, OXTR, P2RX5, P4HA2, PACS1, PACS2, PAH, PAK1, PAK2, PAPOLG, PARD3B, PAX3, PAX5, PAX6, PAXX, PBX1, PCCA, PCCB, PCDH19, PCM1, PDHA1, PDK2, PDX1, PEPD, PER2, PHB1, PHF12, PHF2, PHF21A, PHF3, PHF5A, PHF6, PHF7, PHF8, PHIP, PHRF1, PI4K2B, PIK3CA, PIK3R1, PIK3R2, PISD, PLAC8L1, PLCB1, PLEKHB2, PLK5, PLXNA4, PLXNB1, PNKD, POGZ, POMGNT1, PON1, POU3F3, PPM1D, PPP1CB, PPP1R9B, PPP2CA, PPP2R1A, PPP2R5D, PPP5C, PREX1, PRICKLE1, PRICKLE2, PRKAR1A, PRKAR1B, PRKCA, PRKCB, PRKD1, PRKD2, PRKG1, PRKN, PRODH, PRPF18, PRPF8, PRR12, PRR14L, PRSS48, PSMC5, PSMD12, PSMG4, PTCH1, PTCHD1, PTEN, PTK7, PTPN11, PUF60, PURA, PYGL, PYHIN1, QRICH1, RAB11A, RAB11B, RAB14, RAB2A, RAB43, RABGAP1L, RAC1, RAD21, RAD51, RAF1, RAI1, RALA, RALGAPB, RANBP17, RAPGEF4, RBFOX1, RBFOX2, RBM27, RELN, RERE, RFX3, RFX8, RHEB, RHOBTB2, RIMS1, RIT1, RLIM, RNF135, RNF146, ROBO2, RORA, RORB, RPL26, RPL5, RPS6KA3, RPUSD1, RRP8, RYR2, SAE1, SAMD9, SATB1, SATB2, SBF1, SCN1A, SCN2A, SCN8A, SCN9A, SEMA5A, SEPTIN10, SET, SETBP1, SETD1A, SETD1B, SETD2, SETD5, SF1, SF3B1, SGCE, SGSH, SHANK1, SHANK2, SHANK3, SHISA6, SHOC2, SHOX, SHROOM3, SIAH1, SIK1, SIN3A, SIX3, SKI, SKIDA1, SLC12A2, SLC12A5, SLC12A6, SLC1A2, SLC22A23, SLC2A1, SLC35A2, SLC35B1, SLC38A10, SLC45A1, SLC6A1, SLC6A3, SLC7A3, SLC7A5, SLC9A6, SLITRK5, SMAD2, SMAD4, SMAD6, SMARCA2, SMARCA4, SMARCB1, SMARCC2, SMARCD1, SMC1A, SMC3, SMPD2, SMPD4, SMURF1, SNAP25, SNAPC5, SNRPB2, SNX11, SNX14, SNX5, SON, SOS1, SOX10, SOX11, SOX4, SOX5, SPARCL1, SPAST, SPEN, SPRED2, SPRY1, SPRY2, SPTAN1, SRCAP, SRPRA, SRRM2, SRSF11, SSBP3, ST8SIA2, STAG1, STAG2, STARD9, STC1, STK33, STXBP1, STXBP5, SUSD4, SYNCRIP, SYNE1, SYNGAP1, SYT1, TAB2, TAF1, TAF13, TAF6, TANC2, TAOK1, TAOK2, TBC1D23, TBC1D31, TBCK, TBL1XR1, TBR1, TBX1, TCF12, TCF20, TCF4, TCF7L2, TEK, TERF2, TET2, TFE3, TGFB2, TIFA, TLK2, TM4SF20, TM9SF4, TMEM106B, TMEM178A, TMEM26, TMEM39B, TMEM42, TMLHE, TNPO2, TNPO3, TNRC6B, TPTEP2-CSNK1E, TRA2B, TRAF7, TRAPPC6B, TRAPPC9, TRIM23, TRIO, TRIP12, TRPC6, TRPM1, TRPM3, TRRAP, TSC1, TSC2, TSHZ3, TSLIG3C, TSPAN4, TTI2, TTN, TUBA1A, U2AF2, UBE3A, UBE3C, UBN2, UBR1, UBR5, UBTF, UIMC1, UNC13A, UNC79, UNC80, UPF1, UPF3B, USP15, USP45, USP46, USP7, USP9X, VAMP2, VCF1, VEZF1, VIL1, VPS13B, WAC, WASF1, WDFY3, WDFY4, WDR26, WDR37, WDR45, WDR87, WT1, WWOX, XPC, YTHDF3, YWHAG, YY1, ZBED11, ZBED8L, ZBTB10, ZBTB18, ZBTB20, ZBTB7A, ZC3H4, ZC4H2, ZEB2, ZFHX4, ZMYND11, ZMYND8, ZNF148, ZNF292, ZNF462, ZNF559, ZNF804A, ZSWIM6

Column: mmc2.xlsx-Table_S6-Unnamed_1
Caption: Supplementary Figures
Genes (468): ACHE, ACTB, ACTL6B, ACY1, ADA, ADCY3, ADNP, ADSL, AFF2, AGAP2, AGO1, AGO4, AHDC1, AHI1, AKAP9, ALDH1A3, ALDH5A1, ALG6, AMPD1, AMT, ANK2, ANK3, ANKRD11, ANKS1B, ANXA1, AP1S2, APBB1, APH1A, ARHGEF9, ARID1B, ARID2, ARX, ASAP2, ASH1L, ASPM, ASTN2, ASXL3, ATP10A, ATP1A1, ATP1A3, ATP2B2, ATRX, AUTS2, AVPR1A, BAZ2B, BCKDK, BCL11A, BCORL1, BRAF, BRSK2, BRWD3, BTAF1, C12orf57, CACNA1A, CACNA1C, CACNA1D, CACNA1E, CACNA1H, CACNA2D3, CACNB2, CAMK2A, CAMK2B, CAPRIN1, CASK, CASZ1, CC2D1A, CCNG1, CCNK, CCT4, CDC42BPB, CDH13, CDK13, CDK8, CDKL5, CELF4, CEP135, CEP290, CEP41, CGNL1, CHAMP1, CHD1, CHD2, CHD3, CHD7, CHD8, CHKB, CHMP1A, CHRNA7, CIB2, CIBAR2, CIC, CLASP1, CLCN4, CNKSR2, CNOT3, CNR1, CNTN4, CNTN5, CNTN6, CNTNAP2, CNTNAP3, CNTNAP4, CPEB4, CREBBP, CSDE1, CTCF, CTNNA2, CTNNB1, CTNND2, CTTNBP2, CUL3, CUL7, CUX1, CUX2, CYFIP1, CYP27A1, DAPP1, DDX3X, DEAF1, DENR, DEPDC5, DHCR7, DHX30, DIP2A, DIP2C, DISC1, DLG2, DLG4, DLGAP1, DLL1, DLX3, DMD, DMPK, DNMT3A, DOCK8, DOLK, DPP10, DPYSL2, DSCAM, DYNC1H1, DYRK1A, EBF3, EEF1A2, EFR3A, EHMT1, ELAVL3, ELP4, EMSY, EP300, EP400, ERBIN, ETFB, FBN1, FBXO11, FMR1, FOXG1, FOXP1, FOXP2, FRMPD4, GABBR2, GABRA3, GABRB3, GABRG3, GALNT8, GATM, GGNBP2, GIGYF1, GIGYF2, GPC4, GPHN, GRIA1, GRIA2, GRID1, GRIK2, GRIK5, GRIN1, GRIN2A, GRIN2B, GRIP1, HCFC1, HCN1, HDAC4, HDAC8, HECTD4, HECW2, HEPACAM, HERC2, HIVEP2, HIVEP3, HMGN1, HNRNPH2, HNRNPU, HOXA1, HRAS, HUWE1, ICA1, ILF2, INTS1, INTS6, IQSEC2, IRF2BPL, ITGB3, JARID2, KANSL1, KAT2B, KAT6A, KATNAL2, KCNB1, KCNJ10, KCNQ2, KCNQ3, KCNS3, KDM3B, KDM4C, KDM5B, KDM5C, KDM6A, KDM6B, KIAA1586, KIF14, KIF5C, KIRREL3, KMT2A, KMT2C, KMT2E, KMT5B, KPTN, LAMB1, LEO1, LMX1B, LNPK, LRP1, LZTR1, MACROD2, MAGEL2, MBD5, MBOAT7, MECP2, MED12L, MED13, MED13L, MEF2C, MEIS2, MET, MFRP, MTOR, MYH10, MYO5A, MYO9B, MYT1L, NAA15, NACC1, NAV2, NBEA, NCKAP1, NCOR1, NEXMIF, NF1, NFE2L3, NFIB, NFIX, NINL, NIPBL, NLGN1, NLGN2, NLGN3, NLGN4X, NR2F1, NR3C2, NR4A2, NRXN1, NRXN2, NRXN3, NSD1, NTNG1, NTNG2, NTRK2, NUAK1, NUDCD2, OCRL, OPHN1, OR52M1, OTUD7A, OXTR, P2RX5, P4HA2, PACS1, PACS2, PAH, PAK1, PAK2, PARD3B, PAX5, PAX6, PCCA, PCCB, PCDH19, PER2, PHB1, PHF2, PHF21A, PHF3, PHF8, PHIP, PHRF1, PIK3R2, PLCB1, PLXNA4, PLXNB1, POGZ, POMGNT1, PON1, POU3F3, PPM1D, PPP2CA, PPP2R5D, PREX1, PRICKLE1, PRICKLE2, PRKCB, PRKD1, PRKD2, PRKN, PRODH, PRR12, PSMD12, PTCHD1, PTEN, PTK7, PTPN11, PYHIN1, QRICH1, RAB2A, RAB43, RAC1, RAD21, RAI1, RALA, RALGAPB, RANBP17, RBFOX1, RBM27, RELN, RERE, RFX3, RHEB, RIMS1, RLIM, RNF135, ROBO2, RORA, RORB, RPS6KA3, SAE1, SATB2, SBF1, SCN1A, SCN2A, SCN8A, SCN9A, SEMA5A, SET, SETBP1, SETD1B, SETD2, SETD5, SGSH, SHANK1, SHANK2, SHANK3, SHOX, SIK1, SIN3A, SLC12A5, SLC1A2, SLC35B1, SLC38A10, SLC45A1, SLC6A1, SLC6A3, SLC7A3, SLC7A5, SLC9A6, SLITRK5, SMAD4, SMARCA2, SMARCA4, SMARCC2, SMC1A, SMC3, SNX14, SNX5, SON, SOX5, SPARCL1, SPAST, SPEN, SRCAP, SRSF11, ST8SIA2, STAG1, STXBP1, STXBP5, SYNE1, SYNGAP1, SYT1, TAF1, TAF6, TANC2, TAOK1, TAOK2, TBC1D23, TBC1D31, TBCK, TBL1XR1, TBR1, TBX1, TCF20, TCF4, TCF7L2, TERF2, TET2, TLK2, TM4SF20, TMLHE, TNRC6B, TRAF7, TRAPPC6B, TRAPPC9, TRIO, TRIP12, TRPC6, TRPM1, TRRAP, TSC1, TSC2, TSHZ3, TTI2, TTN, UBE3A, UBE3C, UBN2, UBR5, UNC13A, UNC79, UPF3B, USP15, USP45, USP7, USP9X, VAMP2, VIL1, VPS13B, WAC, WASF1, WDFY3, WDFY4, WDR26, WWOX, XPC, YY1, ZBTB20, ZC3H4, ZMYND11, ZNF292, ZNF462, ZNF804A, ZSWIM6

Column: mmc2.xlsx-Table_S6-Unnamed_2
Caption: Supplementary Figures
Genes (347): ABCC9, ACHE, ACTB, ACTC1, ACTG1, ADNP, AGO1, AGO2, AGO3, AHDC1, AKT3, ANK2, ANKRD11, ANO3, ARHGAP15, ARHGEF9, ARID1B, ASB14, ASH1L, ASXL1, ASXL3, ATP1A3, ATP1B1, ATP8A1, AUTS2, BCL11A, BHLHE40, BRAF, BRD7, BRPF1, BTF3, C4orf46, CACNA1A, CACNA1E, CAMK2A, CAMK2B, CASK, CBL, CDK13, CDKL5, CELSR3, CERT1, CFAP45, CHAMP1, CHD2, CHD3, CHD4, CHD7, CHD8, CLCN4, CLDN5, CLTC, CNKSR2, CNOT3, COL23A1, COL4A1, CPSF7, CREBBP, CREBL2, CSNK1E, CSNK2A1, CSNK2B, CTCF, CTNNB1, CTR9, CUL3, CYP27C1, CZIB, DCAF7, DCX, DDX3X, DEAF1, DHDDS, DLG4, DNAH6, DNM1, DNMT3A, DOCK1, DSCAM, DYNLT2, DYRK1A, EBF2, EBF3, EEF1A2, EFTUD2, EHMT1, EIF4A2, ELF1, ENO1, EP300, ERBB4, ERI1, FAM133B, FANCE, FBXO11, FEZ1, FGF12, FIGN, FLNA, FOSL2, FOXG1, FOXP1, FOXP2, FXYD5, G3BP1, GABBR2, GABRA1, GABRB2, GABRB3, GABRG2, GABRP, GALNT18, GATA4, GATA6, GATAD2B, GFOD2, GIGYF1, GNAI1, GNAO1, GOLPH3, GRIA2, GRIK1, GRIN1, GRIN2A, GRIN2B, H1-4, H2AC6, H2AZ2, H4C3, H4C5, HDAC8, HECW2, HK1, HNRNPK, HNRNPU, IL1RAPL2, ILF2, IQSEC2, IRF2BPL, ITPR1, KANSL1, KAT6A, KAT6B, KCNA2, KCNB1, KCNH1, KCNQ2, KCNQ3, KCNQ5, KCNT1, KDM5B, KDM6A, KIF1A, KIF5C, KMT2A, KMT2C, KMT2D, KMT5B, LAMA2, LAMB1, LARP7, LMO2, LMTK3, LRATD1, LZTR1, MAGEL2, MAP2K1, MAP4K4, MARK2, MBD5, MEA1, MECOM, MECP2, MED13L, MEF2C, MEIS2, MFSD12, MORC2, MPPED2, MSI1, MSL3, MTOR, MYH6, MYO1E, MYRF, MYT1L, NAA10, NAA15, NACC1, NALCN, NAXE, NEXMIF, NFE2L2, NFE2L3, NFIX, NONO, NOTCH1, NR2F1, NR6A1, NRXN1, NSD1, NSD2, NTM, NTRK2, NUDT17, NUDT4, OTX2, PACS1, PAPOLG, PAX3, PAXX, PBX1, PDHA1, PDX1, PEPD, PHF5A, PHF7, PHIP, PI4K2B, PIK3CA, PISD, PLAC8L1, PLEKHB2, PNKD, POGZ, POU3F3, PPM1D, PPP1CB, PPP2CA, PPP2R1A, PPP2R5D, PRKAR1A, PRKAR1B, PRKD1, PRKG1, PRPF8, PRR14L, PRSS48, PSMD12, PTEN, PTPN11, PUF60, PURA, PYGL, QRICH1, RAB11A, RAB11B, RABGAP1L, RAC1, RAD51, RAF1, RBFOX2, RFX3, RNF146, RPL26, RPL5, RPUSD1, SATB2, SCN1A, SCN2A, SCN8A, SEPTIN10, SET, SETBP1, SETD5, SF1, SGCE, SHANK3, SHROOM3, SIAH1, SIN3A, SIX3, SLC12A2, SLC12A6, SLC22A23, SLC2A1, SLC35A2, SLC6A1, SMAD2, SMAD4, SMAD6, SMARCA2, SMARCA4, SMARCD1, SMC1A, SMC3, SMPD2, SMPD4, SNAP25, SNAPC5, SNRPB2, SNX11, SOS1, SOX11, SOX4, SOX5, SPAST, SPRED2, SPRY1, SPRY2, SRCAP, SSBP3, STK33, STXBP1, SYNCRIP, SYNGAP1, SYT1, TAB2, TAF1, TAF13, TANC2, TAOK1, TBL1XR1, TBR1, TCF12, TCF20, TCF4, TCF7L2, TGFB2, TIFA, TLK2, TMEM26, TNPO2, TNPO3, TPTEP2-CSNK1E, TRIP12, TUBA1A, UNC80, UPF3B, USP46, USP7, USP9X, VAMP2, VCF1, VEZF1, WAC, WDFY3, WDR26, WDR45, WT1, YWHAG, ZBED8L, ZBTB10, ZBTB18, ZC4H2, ZMYND11, ZSWIM6

Column: mmc2.xlsx-Table_S6-Unnamed_3
Caption: Supplementary Figures
Genes (253): ABI2, ACHE, ACTC1, ADAP1, ADNP, AGAP2, AGO1, AGO3, AGO4, AHDC1, ANK2, ANKRD11, ANP32A, AQP10, ARID1B, ARID2, ASH1L, ASXL1, ASXL3, AUTS2, BCL11A, BRAF, BRPF1, BTF3, C2orf42, CABP7, CACNA1E, CAPN15, CAPRIN1, CASK, CASZ1, CBL, CDC42BPB, CDK13, CDKL5, CERT1, CHAMP1, CHD2, CHD3, CHD4, CHD7, CHD8, CLASP1, CLTC, CNKSR2, CNOT3, CREBBP, CSNK2A1, CTCF, CTNNB1, CUL3, DDX3X, DEAF1, DLG4, DLX3, DNM1, DNMT3A, DSCAM, DVL3, DYNC1H1, DYRK1A, EBF3, EEF1A2, EFTUD2, EGLN2, EHMT1, ENO3, EP300, FBXO11, FOSL2, FOXG1, FOXP1, FOXP2, GABRB2, GABRB3, GATAD2B, GLRA2, GNAI1, GNAO1, GRIN2B, H1-4, H2AC6, HDAC8, HECW2, HIVEP2, HIVEP3, HMGXB3, HNRNPD, HNRNPU, HUWE1, IQSEC2, IRF2BPL, ITPR1, KANSL1, KAT6A, KAT6B, KCNC1, KCND3, KCNH1, KCNJ6, KCNQ2, KCNQ3, KCNS3, KDM5B, KDM6A, KDM6B, KIF11, KIF1A, KIF5C, KMT2A, KMT2C, KMT5B, LARP4B, LEO1, MAP2K1, MAPK3, MBD5, MECP2, MED13L, MEF2C, MEIS2, MSL3, MTF2, MYO1E, MYT1L, NAA10, NAA15, NEXMIF, NFE2L3, NFIX, NONO, NR2F1, NR4A2, NSD1, NSD2, ODC1, PACS1, PACS2, PAPOLG, PBX1, PDHA1, PDK2, PHF12, PHF21A, PHF3, PHIP, PIK3CA, PLAC8L1, PLK5, POGZ, POU3F3, PPM1D, PPP1CB, PPP2R1A, PPP2R5D, PRKCA, PRKD1, PRPF18, PRR12, PSMG4, PTCHD1, PTEN, PTPN11, PUF60, PURA, QRICH1, RAB11A, RAC1, RAI1, RFX8, RPL26, RRP8, RYR2, SATB2, SCN2A, SCN8A, SEPTIN10, SET, SETBP1, SETD1B, SETD2, SETD5, SF3B1, SHANK3, SHISA6, SIN3A, SKIDA1, SLC6A1, SMAD4, SMARCA2, SMARCA4, SMARCD1, SMC1A, SMC3, SNAPC5, SNX5, SON, SOX5, SPAST, SPEN, SPRY2, SRCAP, SRRM2, SRSF11, STARD9, STC1, STXBP1, SUSD4, SYNCRIP, SYNGAP1, SYT1, TAB2, TAF1, TAOK1, TBL1XR1, TBR1, TCF12, TCF20, TCF4, TCF7L2, TLK2, TMEM178A, TMEM42, TNPO2, TNPO3, TNRC6B, TRA2B, TRAF7, TRIO, TRIP12, TRRAP, U2AF2, UNC80, UPF3B, USP9X, VAMP2, VCF1, VEZF1, WAC, WDFY3, WDFY4, WDR26, WDR45, WDR87, YTHDF3, YWHAG, ZBED11, ZBED8L, ZBTB18, ZBTB7A, ZC4H2, ZMYND11, ZNF292

Column: mmc2.xlsx-Table_S6-Unnamed_4
Caption: Supplementary Figures
Genes (82): ACHE, ADNP, AKAP9, ANK2, APH1A, ARID1B, ASH1L, BCL11A, BTRC, CACNA2D3, CAPN12, CCSER1, CHD2, CHD8, CMPK2, CTTNBP2, CUL3, DDX3X, DIP2A, DNMT3A, DSCAM, DYRK1A, ERBIN, ETFB, FOXP1, GABRB3, GIGYF1, GRIA1, GRIN2B, ILF2, INTS6, IRF2BPL, KAT2B, KATNAL2, KDM5B, KDM6B, KMT2C, KMT2E, KMT5B, MBD5, METTL26, MFRP, MIB1, MLANA, MYO5A, MYT1L, NAA15, NCKAP1, NINL, NLGN3, NRXN1, OR52M1, P2RX5, PCM1, PHF2, POGZ, PRKAR1B, PTEN, PTK7, RANBP17, RAPGEF4, SCN2A, SETD5, SHANK2, SHANK3, SLC6A1, SMURF1, SPAST, SYNGAP1, TBR1, TCF7L2, TMEM39B, TNRC6B, TRIO, TRIP12, TSLIG3C, TSPAN4, UIMC1, USP45, WAC, WDFY3, ZNF559

Column: mmc2.xlsx-Table_S6-Unnamed_5
Caption: Supplementary Figures
Genes (102): ADNP, ANK2, ANKRD11, AP2S1, ARID1B, ASH1L, ASXL3, BCL11A, CACNA1E, CACNA2D3, CELF4, CHD2, CHD8, CORO1A, CREBBP, CTNNB1, DEAF1, DIP2A, DNMT3A, DPYSL2, DSCAM, DYNC1H1, DYRK1A, EIF3G, ELAVL3, FOXP1, FOXP2, GABRB2, GABRB3, GFAP, GIGYF1, GNAI1, GRIA2, GRIN2B, HDLBP, HECTD4, IRF2BPL, KCNMA1, KCNQ3, KDM5B, KDM6B, KIAA0232, KMT2C, KMT2E, KMT5B, LDB1, LRRC4C, MAP1A, MBD5, MED13L, MKX, MYT1L, NACC1, NCOA1, NR3C2, NRXN1, NSD1, NUP155, PAX5, PHF12, PHF2, PHF21A, POGZ, PPP1R9B, PPP2R5D, PPP5C, PRR12, PTEN, PTK7, RAI1, RFX3, RORB, SATB1, SCN1A, SCN2A, SETD5, SHANK2, SHANK3, SIN3A, SKI, SLC6A1, SMARCC2, SPAST, SRPRA, STXBP1, SYNGAP1, TAOK1, TBL1XR1, TBR1, TCF20, TCF4, TCF7L2, TEK, TLK2, TM9SF4, TRAF7, TRIM23, TRIP12, UBR1, VEZF1, WAC, ZMYND8

Column: mmc2.xlsx-Table_S6-Unnamed_6
Caption: Supplementary Figures
Genes (284): ABL1, ADCY5, ADNP, AFF3, AGO1, AHDC1, ALG13, AMER1, ANKRD11, AP2S1, ARF1, ARHGAP35, ARID1A, ARID1B, ARID2, ASXL1, ASXL3, ATP1A3, ATP6V0A1, ATP6V1A, ATRX, AUTS2, BCL11A, BCL11B, BCOR, BRAF, BRPF1, CACNA1A, CACNA1C, CACNA1E, CACNA1G, CAMK2B, CAMK2G, CAMTA1, CASK, CBL, CDK13, CDK8, CDKL5, CERT1, CHAMP1, CHD2, CHD3, CHD4, CHD7, CHD8, CLCN4, CLTC, CNKSR2, CNOT3, COG4, COL2A1, COL4A1, COL6A1, CREBBP, CSNK2A1, CSNK2B, CTBP1, CTCF, CTNNB1, DDX23, DDX3X, DEAF1, DHDDS, DLG4, DNM1, DNM1L, DNMT3A, DPF2, DSP, DYNC1H1, DYRK1A, EBF3, EEF1A2, EFTUD2, EHMT1, EP300, ERF, FBN1, FBXO11, FBXW7, FGF12, FGFR2, FGFR3, FOXG1, FOXP1, FOXP2, GABRA1, GABRB2, GABRB3, GATA3, GATAD2B, GIGYF1, GNAI1, GNAO1, GNAS, GNB1, GNB2, GRIA2, GRIN1, GRIN2A, GRIN2B, H1-4, H3-3A, HDAC4, HDAC8, HECW2, HIVEP2, HK1, HNRNPD, HNRNPK, HNRNPU, HRAS, HUWE1, IQSEC2, IRF2BPL, ITPR1, KANSL1, KAT6A, KAT6B, KCNA2, KCNB1, KCND3, KCNH1, KCNK3, KCNQ2, KCNQ3, KCNT1, KDM5B, KDM5C, KDM6A, KDM6B, KIDINS220, KIF11, KIF1A, KIF5C, KLF7, KMT2A, KMT2B, KMT2C, KMT2D, KMT2E, KMT5B, KRAS, LZTR1, MAGEL2, MAP2K1, MAP3K7, MAST1, MBD5, MECP2, MED12, MED13L, MEF2C, MEIS2, MFN2, MIB1, MMGT1, MN1, MORC2, MSL2, MSL3, MTOR, MYCN, MYT1L, NAA10, NAA15, NACC1, NFIA, NFIX, NOTCH1, NR2F1, NR4A2, NSD1, NSD2, ODC1, OGT, PACS1, PACS2, PBX1, PCDH19, PDHA1, PHF21A, PHF6, PHIP, PIK3CA, PIK3R1, PIK3R2, POGZ, POU3F3, PPM1D, PPP1CB, PPP2CA, PPP2R1A, PPP2R5D, PRKAR1B, PRPF8, PRR12, PSMC5, PTCH1, PTEN, PTPN11, PUF60, PURA, QRICH1, RAB14, RAC1, RAI1, RERE, RHOBTB2, RIT1, RPS6KA3, SAMD9, SATB1, SATB2, SCN1A, SCN2A, SCN8A, SET, SETBP1, SETD1A, SETD2, SETD5, SHANK3, SHOC2, SIN3A, SKI, SLC2A1, SLC35A2, SLC6A1, SMAD4, SMARCA2, SMARCA4, SMARCB1, SMC1A, SNAP25, SON, SOX10, SOX11, SOX5, SPAST, SPEN, SPTAN1, SRCAP, SRRM2, STAG2, STXBP1, SYNGAP1, SYT1, TAB2, TAF1, TAOK1, TBL1XR1, TCF20, TCF4, TCF7L2, TFE3, TLK2, TMEM106B, TRAF7, TRIO, TRIP12, TRPM3, TRRAP, U2AF2, UBE3A, UBTF, UPF1, USP7, USP9X, VAMP2, WAC, WDR26, WDR37, WDR45, YY1, ZBTB18, ZBTB20, ZC4H2, ZEB2, ZFHX4, ZMYND11, ZNF148, ZNF292

Column: mmc2.xlsx-Table_S7-Unnamed_6
Caption: Supplementary Figures
Genes (136): A2M, ABCA1, ACO1, ADAMTS8, ADRA2A, ANKHD1, ANXA6, APC, ARID1B, ASTN1, ATF6B, ATP6AP1, ATP7B, ATPSCKMT, ATRNL1, B4GALT2, BDKRB2, BOC, BTBD9, BTNL9, CACNA1I, CASKIN2, CDHR4, CELF4, CFAP54, CFHR4, CHD1, CHD8, CNKSR1, COL27A1, COL5A1, CSE1L, CTNND1, DDX3X, EFCAB8, EHMT1, ERCC8, FAM228B, FASN, FAT1, FGFR1, FLVCR2, FOXB1, FOXP1, GHR, GIT1, GLYCTK, GNPAT, GRIK3, GRM7, HAUS1, HPS6, HSD11B2, HSD17B10, HUWE1, IBTK, ICE1, ISL2, ITPR2, KAT6B, KCNQ2, KDM4B, KIF26B, KIF5C, LAMA2, LMBR1L, LRRC2, MAP1S, MAP3K12, MCF2L2, MECP2, MED12L, MED13L, MEF2C, MEGF8, MIB1, MMADHC, MNMIP1, MYOM2, NAA15, NF1, NOS1, NOSIP, NOTCH1, NOTCH2, NPEPPS, NPTN, NUP42, PAK4, PDHA1, PFDN2, PLXND1, PPFIA3, PREX1, PRG4, PRKDC, QRICH1, RAB3IL1, RORB, RRP1B, SATB2, SCN2A, SCN8A, SEMA4B, SENP2, SENP6, SETD4, SETD5, SHANK3, SLC12A3, SLC6A2, SLC6A5, SMARCA2, SMARCB1, SMARCC1, SNX14, SRCAP, SRSF12, STRBP, SYNGAP1, TCF4, TCTN3, TECPR1, TFIP11, THOC2, TLK2, TRIM27, TRIM8, TRIO, TSPAN4, TTC14, UBFD1, UBR1, UBR5, WDR45, ZNF461

Column: mmc2.xlsx-Table_S7-Unnamed_25
Caption: Supplementary Figures
Genes (37): ARID1B, ATP6AP1, CACNA1I, CASKIN2, CHD1, CHD8, CSE1L, CTNND1, EHMT1, FGFR1, FOXP1, GIT1, KCNQ2, LAMA2, MAP3K12, MECP2, MED13L, MEF2C, NAA15, NOTCH1, NOTCH2, NPTN, PDHA1, PLXND1, PREX1, QRICH1, SATB2, SCN2A, SENP6, SETD5, SHANK3, SMARCA2, SNX14, SYNGAP1, TCF4, TRIM8, WDR45
